Paper: PMC7982845
Source: Rummagene, which extracts columns of genes from supplementary tables. Genes are given as human symbols even where the study used another organism, and not in the table's order.

Column: fgene-12-635601.nxml--Unnamed_0
Caption: and 99% (two-field) for class II genes with Luminex SSO-PCR results (Figure 4A and **Table 3**)  Concordance of HLA typing results between ONT RNA-Seq and Luminex SSO-PCRHLA-AHLA-BHLA-CHLA-DRB1HLA-DRB3*HLA-DRB4*HLA-DRB5*HLA-DQA1HLA-DQB1HLA-DPA1HLA-DPB1
Genes (11): HLA-DRB4 HLA-DRB5 HLA-DQA1 HLA-DRB3 HLA-DPB1 HLA-B HLA-C HLA-DRB1 HLA-DPA1 HLA-DQB1 HLA-A
